Paper: PMC12712354
Source: Rummagene, which extracts columns of genes from supplementary tables. Genes are given as human symbols even where the study used another organism, and not in the table's order.

Column: IJC-158-858-s001.xlsx-Supplementary_Table_1-Unnamed_1
Genes (233): ABHD14B ABL1 ABRAXAS2 ACP1 ACYP1 ADRA2A AK1 AK2 ANKMY2 ANKRD54 ANXA4 ANXA5 AP1G2 AP3B1 APBB1IP APEX1 APRT ARAF ARF6 ARHGEF12 ATP2B4 ATP5IF1 BAX BIN2 BNIP2 C2CD2L CA13 CACYBP CASP1 CASP2 CASP8 CASP9 CC2D1A CCL20 CDK5RAP3 CDKN2D CEBPB CEP170 CETN2 CHAC2 CHEK2 CHGA CIAPIN1 CIRBP CLC COL9A2 COMT CORO1A CRACR2A CRADD CRKL CST7 CTF1 DAB2 DARS1 DBNL DCTN2 DCTN6 DDX25 DLG4 DNAJA2 DNAJB6 DNAJC6 DNAJC9 DNMBP DOK1 DOK2 DTYMK EBAG9 ECHS1 EDF1 EEF1D EGLN1 EIF2AK2 EIF4B EIF4E EIF4G1 ENSA ERBIN ERP29 ESYT2 EVI5 FABP5 FDX1 FEN1 FHIT FKBP1B FKBP5 FOS GCLM GGACT GIGYF2 GIPC3 GLYR1 GMFG GRAP2 GTPBP2 GYS1 HNRNPK HNRNPUL1 HS1BP3 IDI2 IFT20 ILKAP ING1 INPP1 IPCEF1 IQGAP2 IRAK1 IST1 JUN LAP3 LAT2 LBR LHPP LONP1 LPCAT2 LRCH4 MAD1L1 MANF MAP2K1 MAP2K6 MAP3K5 MAVS MCEMP1 MESD MGMT MIF MINDY1 MMP8 MNDA MORF4L2 MTDH MYDGF MYH9 MYL4 MZT1 NAA10 NAMPT NBN NECAP2 NHERF1 NMNAT1 NSFL1C NT5C3A NUB1 OPHN1 OTUD6B PADI4 PAG1 PDLIM7 PDZD2 PEBP1 PFKFB2 PIBF1 PKD2 PLSCR3 PMVK PPIF PPP1R14A PPP2R5A PRKAB1 PRKG1 PRTFDC1 PSIP1 PSTPIP2 PTPN1 PXN RAB2B RAB33A RAB37 RASSF2 RBPMS RBPMS2 RGS10 RNASE3 RNASEH2A RPE RPL14 SART1 SCAMP3 SEPTIN7 SERPINB1 SERPINH1 SESTD1 SIRT2 SLC27A4 SLC4A1 SLK SMNDC1 SMS SMTN SNAP23 SNAP29 SNCA SNRPB2 SNX9 SPART SRC STAM STAT5B STX4 STX6 STX7 STX8 SUGT1 SULT1A1 TACC3 TBC1D17 TBC1D23 TBC1D5 TBCA TBCB THTPA TIGAR TMED4 TPD52L2 TPR TRIM5 TRIM58 TTN USP8 VAV3 VIM VPS4B VSIR WAS WASF3 YARS1 YES1 YOD1 YTHDF3 YY1
